Paper: PMC4224024
Source: Rummagene, which extracts columns of genes from supplementary tables. Genes are given as human symbols even where the study used another organism, and not in the table's order.

Column: dddt-8-2137.nxml--Target_enzymes
Caption: USA. TaqMan® RNA-to-CT™ 1-Step Kit, TaqMan® Gene Expression Assays, and gene-specific probes and primers (**Table 1**)  Probe and primer sets used in this studyCytochrome P450CYP3A4CYP2B6CYP2C8CYP2C9CYP2C19UDP-glucuronosyltransferaseUGT1A4UGT1A9UGT2B7Sulfotransferase
Genes (8): CYP2C8 CYP2B6 UGT1A4 CYP2C9 UGT2B7 UGT1A9 CYP3A4 CYP2C19
